Paper: PMC10763221
Source: Rummagene, which extracts columns of genes from supplementary tables. Genes are given as human symbols even where the study used another organism, and not in the table's order.

Column: 13075_2023_3220_MOESM1_ESM.xlsx-Sheet1-Gene; 13075_2023_3220_MOESM2_ESM.docx-0-Table_S2_Fold_change_and_adjusted_p-values_for_all_significantly_D_E_genes
Caption: in different cartilaginous tissues (CEP, IVD, cartilage). The PubMed database was accessed on April **1**  Additional file 1: Table S1. Number of publications, search terms, and PubMed IDs for all identified papers for all genes in each tissue of interest
Genes (72): ADAMTS5, PSD3, TRPV2, MT-ND5, SAMD9L, FOXF2, EEA1, TST, MIA3, NPR3, BMPR1B, MYOF, PKD2, PIK3C2A, SKIC3, ABCC5, CEP290, NTN1, S100A10, SCN8A, CHD9, ITGAV, SCCPDH, KAZALD1, SULF1, AKAP9, ADGRL4, TMOD2, MPST, ARHGAP31, DYNC2H1, CPEB2, AGL, NALF1, FMN1, CAVIN3, CEMIP, DST, MANF, SOS1, DMXL1, SLC9A7, GALE, GCC2, CAPRIN2, LGALS1, VPS13C, EMD, KIAA1549L, ID4, SYNJ2, EMB, CLIP1, CYBA, HAPLN1, THSD4, PRRX2, CPVL, SLC2A4RG, FAT3, SLC7A8, ATRX, DBI, EIF6, EIF4G3, OSBPL8, BLTP1, KLF12, S100A2, NAALADL2, DSG3, ENO1

Column: 13075_2023_3220_MOESM4_ESM.xlsx-Sheet1-Gene_Symbol
Caption: expression of genes upregulated in non-degenerated or degenerated bulk CEP samples were quantified (Table S**7**)  Additional file 4: Table S7. Percentage expressed and scaled expressed of differentially expressed genes from bulk RNA sequencing analysis, by cluster
Genes (49): ID4, EEA1, KLF12, ADAMTS5, EMB, THSD4, BLTP1, PSD3, FMN1, HAPLN1, CHD9, DSG3, NAALADL2, ITGAV, SLC7A8, CPVL, SULF1, PKD2, AKAP9, PRRX2, SLC9A7, ABCC5, VPS13C, ATRX, DYNC2H1, TMOD2, LGALS1, DST, TST, CEP290, NALF1, GALE, BMPR1B, NTN1, SAMD9L, ADGRL4, CEMIP, SCN8A, FAT3, NPR3, MPST, KIAA1549L, S100A2, FOXF2, ENO1, CYBA, KAZALD1, TRPV2, CPEB2
